Paper: PMC8163877
Source: Rummagene, which extracts columns of genes from supplementary tables. Genes are given as human symbols even where the study used another organism, and not in the table's order.

Column: 41598_2021_90737_MOESM2_ESM.xlsx-Supplementary_Table_4-Unnamed_1
Caption: As APLP**1**  Supplementary Information 2
Genes (329): GRIP2, AP2A1, HOMER2, AP2A2, KCNB1, SYN1, SHARPIN, PRKCG, KCNA6, KCNQ1, LRTOMT, KCNJ11, DLG1, SLC1A1, COMT, CAMK4, UNC13B, KCNH5, CAMK2G, TUBB6, GAD2, CHAT, GABRA3, EPB41, GNG7, DLGAP1, CHRNG, GNG5, CACNB4, SIPA1L1, KCNH2, GRIN1, GRIK4, GNB5, KCND3, ADCY7, KCNK17, CREB1, LRFN2, ADCY9, GABBR2, ADCY5, CACNA2D3, NPTN, TUBA4B, AP2M1, EPB41L5, RTN3, CHRNA5, SHANK2, ADCY4, GNB3, NCALD, GABRA5, GRIK1, ADCY1, KCNV2, KCNA2, EPB41L2, PRKAA2, PRKAR2A, NLGN2, MAPT, APBA1, PPM1F, SYT12, GRIA4, SLITRK5, CALM1, LRRTM1, RASGRF1, KCNV1, KCNQ3, CHRNA1, DLG4, SLC6A3, SLITRK6, PRKAR2B, LRRTM2, GRIA3, GRIN3A, CHRNB4, TUBA8, RPS6KA6, ADCY6, KCNG1, LRRTM3, TUBA1A, SLC38A1, IL1RAP, KCNK10, PRKAB1, PPFIBP1, HCN1, TUBA1B, GNG13, PPFIA3, GRIN2C, BCHE, KCNG4, SLITRK2, SLC22A2, KCNK16, KCND1, GNG11, KCNH3, CHRNA6, ACTN2, SLC18A2, LRRC7, NLGN1, KCNA4, CACNB2, AKAP5, GIT1, CHRNB2, KCND2, SLC22A1, SYN3, TUBB1, CAMK2B, PTPRS, RAC1, KCNC1, KCNK18, GLUL, KCNN3, NSF, ACHE, ADCY8, GNGT2, KCNMB2, GABRG3, GABRB1, KCNK6, NTRK3, KPNA2, KCNJ9, SLC6A11, GLS2, PLCB2, KCNK7, CACNB3, SLC1A3, KCNQ5, GAD1, FLOT1, KCNK13, CACNA2D2, PRKAA1, KCNK4, KCNG3, MAPK1, ALDH5A1, GABRG2, PANX2, KCNB2, KCNA3, SLITRK3, PANX1, AP2S1, CACNA1E, PICK1, KCNA1, SLITRK1, GRIN2D, ADCY2, SLC6A13, GRIA1, KCNK3, KCNJ4, HTR3E, KIF17, SYN2, KCNN4, SLC18A3, GABRA4, GRIK2, SLC1A2, SYT1, GRM5, PTPRD, TUBB4B, RAB3A, STX1A, GRIK3, LRRC4B, TUBA1C, CHRNA2, SRC, DBNL, CACNG4, CACNG3, HRAS, SLC6A12, CAMK1, PRKAR1B, NRAS, CPLX1, GABRR1, SYT9, RASGRF2, APLP1, CHRNA3, NRGN, EPB41L1, ERBB4, SYT7, SLC1A7, SLITRK4, PRKCB, PRKAG2, HTR3A, CACNA1B, RPS6KA2, KCNA7, KCNMB3, TSPAN7, KCNS2, KCNMA1, NRXN2, KCNA10, DLGAP3, KCNN2, KRAS, PRKX, CHRNE, KCNAB1, GNAT3, LRFN1, GABRB3, GNG4, GABBR1, GNAI1, ALDH2, DLG3, PRKAG1, SLC5A7, DNAJC5, GABRA6, KCNH4, KCNH8, GNGT1, CACNB1, GRIN2A, HOMER3, LIN7B, KCNS1, GABRB2, GRIP1, KCNQ2, PLCB3, SYT2, VAMP2, HCN4, RPS6KA1, GABRQ, SLC6A1, GLRB, SLC38A2, SLC32A1, KCNH7, KCNS3, GLRA1, KCNK2, IL1RAPL2, HTR3B, KCNAB2, GABRA2, PRKAB2, KCNN1, FLOT2, GNB4, SLC17A7, MAPK3, MYO6, GNB2, NLGN3, GLRA3, SYT10, CAMK2D, CAMKK2, CHRNB3, KCNF1, NRG1, HTR3C, ADCY3, GNAI2, KCNJ12, BEGAIN, LIN7A, KCNH1, ARL6IP5, ARHGEF9, CAMKK1, APBA2, PRKACB, NRXN1, PPFIA1, LRRTM4, ARHGEF7, KCNK9, KCNJ10, GJC1, PRKACA, KCNJ2, EPB41L3, PRKAG3, CACNG2, IL1RAPL1, STXBP1, PTPRF, KCNJ5, GRIN2B, NLGN4X, CACFD1, TUBB2A, CACNA1A, GNG12, PRKCA, LRFN3, GLRA2, KCNH6, LRFN4, DLGAP4, KCNC4, KCNQ4, DLG2, KCNK1

Column: 41598_2021_90737_MOESM2_ESM.xlsx-Supplementary_Table_4-Unnamed_3; 41598_2021_90737_MOESM2_ESM.xlsx-Supplementary_Table_4-Unnamed_20
Caption: As APLP**1**  Supplementary Information 2
Genes (35): LRFN4, GRIA1, CLSTN3, DLG1, EFNB1, EPHB1, GRIN2C, LRFN1, NRXN1, GRIA3, LRRTM2, DLG4, LRFN2, DLG3, EPHB3, FLOT1, LRRTM1, PTPRF, GRIN1, PTPRD, GRIN2D, GRIA4, LRRTM3, EFNB2, EPHB2, PTPRS, LRFN3, EPHB4, RTN3, FLOT2, LRRTM4, GRIN2B, NLGN1, EFNB3, GRIN2A

Column: 41598_2021_90737_MOESM2_ESM.xlsx-Supplementary_Table_4-Unnamed_7; 41598_2021_90737_MOESM2_ESM.xlsx-Supplementary_Table_4-Unnamed_24
Caption: As APLP**1**  Supplementary Information 2
Genes (30): SEMA3A, RELN, FLNA, NSMF, ULK4, CAMK2B, UNC5D, STAT3, PLAA, TNN, ARHGEF2, NRG1, RAPGEF2, FLRT2, IGSF10, NRG3, DAB2IP, ZNF609, SEMA6A, GPR173, COL3A1, ERBB4, SRGAP2, PLXNB2, NIPBL, CX3CL1, SOX14, LRIG2, GNRH1, FBXO31

Column: 41598_2021_90737_MOESM2_ESM.xlsx-Supplementary_Table_4-Unnamed_9
Caption: As APLP**1**  Supplementary Information 2
Genes (65): SYP, LRP4, SERPINE2, DLG2, SYNGR3, PDZRN3, PPP1R9A, LAMA5, CHRNA1, CDK5R1, CRKL, SYNGR2, ANK3, RAPSN, DES, ITGB1, DLGAP4, MYH9, UTRN, APP, MUSK, ASCC1, TUBA1A, PRKACA, DNAJA3, DLG3, CDK5, SV2A, HDAC4, DLG4, KCNC4, CHRNB1, EPHA4, LAMB2, DLGAP3, TBC1D24, STXBP5, SYNC, UNC13B, SNTA1, FCHSD1, NRG1, POSTN, STXBP5L, SYNGR4, DLG1, SLC5A7, CDH15, VAMP1, PSEN1, SPOCK1, CHRNE, TRIP4, LAMA2, PTN, UNC13C, FCHSD2, SLC8A3, EPHA7, ACHE, CAV3, F2R, COLQ, DNAJC5, P2RX7

Column: 41598_2021_90737_MOESM2_ESM.xlsx-Supplementary_Table_4-Unnamed_11; 41598_2021_90737_MOESM2_ESM.xlsx-Supplementary_Table_4-Unnamed_28
Caption: As APLP**1**  Supplementary Information 2
Genes (75): GLI2, SPINT1, KDM2B, EMX1, NOTCH1, FOXO3, FOXO1, RASSF10, SMO, DCT, FZD9, LHX1, VAX1, CX3CL1, PTPRZ1, GATA2, ASPM, PAX6, CDH2, SPINT2, TRIM71, KDM1A, SIRT2, RAPGEF1, LHX5, GNAI2, NR2E1, DISC1, LRP2, GPR37L1, LHX2, FZD3, DLL4, ELL3, CTNNA1, GNG5, TGFB1, GLI3, DMRTA2, ZNF335, ASCL1, NES, VEGFC, GJC2, SMARCD3, CEND1, LYN, WNT3A, LRRK2, ID2, APPL2, RHOA, SHCBP1, FLNA, CX3CR1, LIMS2, INSM1, ILK, NF1, SHH, DRD2, KCTD11, CDON, CTSZ, GLI1, VEGFA, BTG2, EGF, HIF1A, SOX10, OTP, PITX3, NAP1L1, NF2, PTBP2

Column: 41598_2021_90737_MOESM2_ESM.xlsx-Supplementary_Table_4-Unnamed_13; 41598_2021_90737_MOESM2_ESM.xlsx-Supplementary_Table_4-Unnamed_30
Caption: As APLP**1**  Supplementary Information 2
Genes (14): POPDC1, KIT, CYP1B1, SRF, KIFC3, SERPINB8, IHH, ITGB5, CTNNA1, THBS4, PLEKHA7, VCL, CAMSAP3, JUP

Column: 41598_2021_90737_MOESM2_ESM.xlsx-Supplementary_Table_4-Unnamed_15
Caption: As APLP**1**  Supplementary Information 2
Genes (45): MAPT, NRP1, MAP1S, PARD3, NRTN, UNC5C, APOE, RTN4, CYFIP1, CDK5R1, ALS2, PAX2, FEZ2, SLIT2, NRP2, BAIAP2, SPON2, FEZ1, RTN4RL1, RTN4RL2, CNTN4, THY1, AMIGO1, SEMA3B, S100B, NRXN1, ROBO2, NTNG1, PARD6B, KLK8, LAMB1, SLIT1, TRAPPC4, GLI2, OPHN1, SIAH1, DPYSL5, POU4F1, YWHAH, GDNF, GHRL, NTNG2, ROBO1, CDK5, SHH

Column: 41598_2021_90737_MOESM2_ESM.xlsx-Supplementary_Table_4-Unnamed_18
Caption: As APLP**1**  Supplementary Information 2
Genes (329): SHARPIN, ARHGEF7, GIT1, SYN1, KCNK16, GABRB1, KCNH4, GNAI1, KCNC4, ARL6IP5, GABRB3, CALM1, MAPK3, GABRA3, PLCB3, GABBR2, KCNH7, KCNQ5, PRKCG, HTR3B, LIN7B, CAMK2B, NRXN2, ARHGEF9, CREB1, GRIN2D, KCNJ12, GNB2, PRKAG2, ADCY5, LRFN1, CACNA2D2, LRRTM2, KCNQ2, RAC1, GNGT1, RASGRF1, EPB41L5, CHRNB4, STXBP1, GNAI2, PRKAA1, PPFIA3, GNG4, KCNQ3, KCNK9, PRKX, KCNG3, GRIK2, GAD1, TUBB4B, SLC1A3, SLC6A3, KCNA2, KCNS1, KCNH6, NLGN1, GJC1, KCNV1, BEGAIN, COMT, ALDH5A1, SYT1, SYN2, KCNAB1, EPB41, SLC6A12, KCNMB2, CACNA2D3, ADCY1, RPS6KA2, CHRNG, KCNK10, BCHE, SYN3, GABRG2, DLGAP3, STX1A, DLGAP1, PRKAR2B, EPB41L1, FLOT2, KIF17, SRC, GAD2, KCNJ9, GRIN3A, KCNQ1, KCNJ5, KCNJ4, KCNN4, KCNB1, SLC22A1, KCNA1, SLITRK5, APBA2, RAB3A, GNAT3, TUBA8, KCNK17, CACNB3, CACNB2, SLC6A1, LRRTM1, SYT10, PRKAA2, KCNJ11, NRGN, NLGN3, AP2A1, AP2S1, NRG1, SLC18A2, GRIK4, SLC1A2, KPNA2, SYT7, PRKAR2A, RPS6KA6, TUBB2A, KCNN2, KRAS, DLG2, LRFN4, LRFN2, TUBA1A, NLGN4X, CHRNE, KCNMA1, GLRA1, HCN4, TUBA1C, ACHE, KCND1, KCNMB3, GRIK1, KCND3, DLG1, GNB5, ALDH2, GLRB, DLGAP4, GNGT2, PPFIA1, KCNG4, SLC6A11, NLGN2, SLC38A1, NTRK3, PRKAR1B, KCNK4, KCNN1, PANX1, CHRNA3, GLRA3, KCNS2, SIPA1L1, CAMK2D, SLC38A2, SLC17A7, SLC22A2, DNAJC5, PRKACA, KCND2, KCNK18, SLC32A1, KCNA7, CAMK4, CACNA1E, PTPRS, SYT9, TSPAN7, GRIA4, LRRC7, CHAT, GNG7, IL1RAP, KCNJ2, GRIA1, GABRB2, RTN3, HTR3A, APP, KCNS3, AP2M1, HTR3E, MYO6, KCNH8, DLG4, ADCY4, SLC1A7, LRRC4B, TUBB6, PPFIBP1, SLITRK1, SYT2, PTPRD, ACTN2, NCALD, KCNQ4, IL1RAPL1, HOMER3, PANX2, CACNB4, PLCB2, GRIP2, KCNN3, SLITRK6, GABRA5, KCNA6, TUBB1, KCNF1, KCNH3, CHRNB3, GLUL, NSF, CACNG2, ADCY9, MAPK1, PRKAB1, NRAS, CACNG3, PRKAG1, GRM5, GRIN1, KCNK6, EPB41L3, RASGRF2, KCNH5, CAMK2G, GNG12, GRIP1, PRKCA, SLITRK2, IL1RAPL2, KCNA3, SLITRK4, SYT12, GRIA3, LRRTM3, LIN7A, PRKACB, CACNA1A, KCNA4, CAMK1, GLS2, CAMKK1, GABRA2, FLOT1, CAMKK2, PTPRF, APBA1, GRIK3, CACNB1, ADCY3, LRTOMT, DBNL, KCNG1, PRKAG3, HOMER2, SLC18A3, GNB3, CHRNA6, AKAP5, GABRG3, GABRR1, DLG3, HCN1, RPS6KA1, KCNK7, PRKCB, SHANK2, HTR3C, KCNAB2, CHRNB2, TUBA1B, KCNV2, CACFD1, GRIN2C, PPM1F, CPLX1, ADCY8, GRIN2A, ADCY7, SLC5A7, CHRNA1, KCNB2, KCNK3, ADCY6, GABRA6, GABRA4, SLC6A13, LRRTM4, EPB41L2, LRFN3, SLITRK3, CHRNA5, GNB4, ERBB4, KCNH1, GRIN2B, KCNA10, KCNJ10, PICK1, CACNA1B, UNC13B, SLC1A1, KCNC1, HRAS, KCNK13, VAMP2, KCNK2, ADCY2, KCNH2, KCNK1, TUBA4B, GNG13, NRXN1, CHRNA2, CACNG4, AP2A2, GNG11, PRKAB2, GABBR1, NPTN, GLRA2, MAPT, GABRQ, GNG5

Column: 41598_2021_90737_MOESM2_ESM.xlsx-Supplementary_Table_4-Unnamed_22
Caption: As APLP**1**  Supplementary Information 2
Genes (10): ITGAM, CDK5, C3, EPHA4, C1QC, C1QA, DKK1, C1QB, CX3CL1, CX3CR1

Column: 41598_2021_90737_MOESM2_ESM.xlsx-Supplementary_Table_4-Unnamed_26
Caption: As APLP**1**  Supplementary Information 2
Genes (64): DNAJA3, CHRNE, LRP4, SYNC, KCNC4, DNAJC5, DLG4, P2RX7, SYNGR4, STXBP5L, SV2A, MUSK, COLQ, SNTA1, DES, FCHSD2, UNC13C, POSTN, DLGAP3, EPHA4, CDK5, CDH15, CHRNB1, DLG3, UTRN, HDAC4, SLC5A7, ANK3, ASCC1, ITGB1, CHRNA1, STXBP5, UNC13B, SLC8A3, LAMA2, NRG1, EPHA7, SYNGR2, RAPSN, FCHSD1, F2R, PTN, TRIP4, CAV3, SYP, SYNGR3, LAMA5, VAMP1, PSEN1, PDZRN3, DLG1, ACHE, SPOCK1, CDK5R1, TBC1D24, LAMB2, DLGAP4, PPP1R9A, CRKL, DLG2, MYH9, TUBA1A, SERPINE2, PRKACA

Column: 41598_2021_90737_MOESM2_ESM.xlsx-Supplementary_Table_4-Unnamed_32
Caption: As APLP**1**  Supplementary Information 2
Genes (46): SLIT1, LAMB1, TRAPPC4, RTN4, AMIGO1, DPYSL5, YWHAH, NTNG2, GLI2, SIAH1, OPHN1, POU4F1, UNC5C, NRTN, CDK5R1, CYFIP1, GHRL, RTN4RL1, SPON2, MAPT, NRXN1, GDNF, LST1, SLIT2, NRP1, PARD6B, NRP2, SHH, CDK5, APOE, PAX2, ROBO2, S100B, BAIAP2, KLK8, RTN4RL2, FEZ2, MAP1S, THY1, SEMA3B, CNTN4, NTNG1, FEZ1, ROBO1, ALS2, PARD3

Column: 41598_2021_90737_MOESM2_ESM.xlsx-Supplementary_Table_4-Unnamed_35
Caption: As APLP**1**  Supplementary Information 2
Genes (222): DBNL, ADCY7, DLGAP1, EPB41L2, PRKAA1, KRAS, KCNAB2, GABRG3, HTR3B, KCNA10, GABRB1, PTPRF, EPB41, LRRTM4, CAMK4, CACNG4, RTN3, SLC6A3, CAMK2G, HOMER2, CREB1, ADCY5, DLGAP3, KCNMA1, SLC6A13, PRKCG, GABRA5, NRGN, IL1RAP, SLITRK2, KCNK3, ERBB4, STX1A, SYT7, GABRA4, LRFN2, RASGRF2, KCNB1, SRC, KCNMB3, AKAP5, SYT9, GRIA1, UNC13B, KCNQ5, PRKAB1, LRRC7, CACNA2D3, KCNH8, GAD2, GLRA3, SYN1, BCHE, ADCY3, CACNB2, NTRK3, GABRA2, GNB5, KCNH2, SYT2, GNG12, PRKACA, TUBA8, LRRTM1, KCNMB2, GRIP1, GRIA4, KCNJ5, DLG3, VAMP2, CHRNG, GRIK1, GIT1, ALDH2, KCNJ2, KCNG1, KCNH4, RAC1, PANX2, KCND2, KCNV2, GABBR1, GNAT3, KCNB2, CACNA1A, TUBB4B, ADCY4, CAMK1, GRIN2A, KCND3, ADCY1, NRG1, GNGT2, KCNJ10, LRRTM2, SLC6A12, SLC5A7, GABRB2, GABRA6, APLP2, CACNG2, GNB2, ADCY6, SLC22A1, MAPK3, SHANK2, GABBR2, EPB41L3, SLC22A2, DLG4, GRIN2B, ADCY8, PRKAA2, AP2M1, NRAS, GABRA3, SLITRK3, CACNA1B, CACNB1, KCNH7, GABRB3, HOMER3, GLRA1, CAMKK2, SLC38A2, SLC17A7, STXBP1, IL1RAPL1, GABRG2, GNAI1, ADCY9, CACNA1E, KCNG4, GRM5, NPTN, TUBB2A, AP2A1, RPS6KA2, SIPA1L1, SLITRK1, KCNQ4, SYT12, LRRTM3, KCNQ3, DLG2, KCNK7, PRKACB, CHRNA6, PTPRD, CHRNE, KCNC1, MAPT, SLC18A2, KCNH1, SLC6A1, GRIK2, LRFN3, KCNK2, SLC1A3, SLC1A7, KCNF1, ARHGEF9, SLC6A11, GLRB, SLITRK6, KCNA7, KCNH3, KCNA6, SYN3, NRXN1, GRIN2C, KCNK10, PRKAB2, PRKAG1, KCNA2, DLG1, PLCB3, PRKAG2, KCNK1, CHRNA1, TSPAN7, HTR3A, DNAJC5, LRTOMT, KCNK18, KCNA4, RASGRF1, EPB41L5, SLC1A1, KCNS3, GRIK4, KCNS2, GABRR1, KCNQ2, PRKCB, DLGAP4, MYO6, KCNA1, SYN2, CACNB4, APBA2, GRIA3, KCNS1, APBA1, EPB41L1, PPFIA1, CHRNA3, FLOT2, KCNN3, KCNJ12, SLC18A3, GLRA2, KCNK6, GABRQ, ALDH5A1, NRXN2, GNB3, CHRNA2, KCNN4, MAPK1, GAD1, PPM1F

Column: 41598_2021_90737_MOESM2_ESM.xlsx-Supplementary_Table_4-Unnamed_37
Caption: As APLP**1**  Supplementary Information 2
Genes (26): GRIA4, NRXN1, LRFN2, DLG3, EPHB1, GRIN2A, CLSTN3, GRIA1, GRIN2B, EPHB4, GRIN2C, GRIA3, LRRTM1, DLG4, EFNB1, DLG1, LRRTM2, FLOT2, EFNB2, PTPRD, LRRTM3, RTN3, LRRTM4, PTPRF, EPHB2, LRFN3

Column: 41598_2021_90737_MOESM2_ESM.xlsx-Supplementary_Table_4-Unnamed_39
Caption: As APLP**1**  Supplementary Information 2
Genes (7): CX3CR1, ITGAM, CDK5, EPHA4, C3, C1QB, C1QA

Column: 41598_2021_90737_MOESM2_ESM.xlsx-Supplementary_Table_4-Unnamed_41
Caption: As APLP**1**  Supplementary Information 2
Genes (23): ZNF609, PLAA, LRIG2, SRGAP2, FLRT2, SEMA3A, PLXNB2, FLNA, SEMA6A, IGSF10, RELN, ULK4, COL3A1, STAT3, ARHGEF2, NSMF, ERBB4, RAPGEF2, UNC5D, GNRH1, DAB2IP, TNN, NRG1

Column: 41598_2021_90737_MOESM2_ESM.xlsx-Supplementary_Table_4-Unnamed_43
Caption: As APLP**1**  Supplementary Information 2
Genes (46): EPHA4, MUSK, DLGAP4, DLGAP3, LAMB2, CHRNE, STXBP5, DLG3, SLC8A3, NRG1, LAMA2, P2RX7, PRKACA, F2R, TBC1D24, STXBP5L, SV2A, SYNGR4, CHRNA1, DLG1, SERPINE2, PSEN1, CDK5, DLG2, SPOCK1, UNC13B, SLC5A7, ITGB1, FCHSD2, MYH9, ASCC1, VAMP1, UTRN, FCHSD1, HDAC4, CRKL, DES, COLQ, PTN, DNAJA3, CAV3, DNAJC5, POSTN, DLG4, SYNC, EPHA7

Column: 41598_2021_90737_MOESM2_ESM.xlsx-Supplementary_Table_4-Unnamed_45
Caption: As APLP**1**  Supplementary Information 2
Genes (44): DCT, KDM1A, DLL4, NOTCH1, SIRT2, BTG2, GLI3, LRRK2, DISC1, ASCL1, NF2, LIMS2, FLNA, FZD9, WNT3A, OTP, NAP1L1, FOXO3, EGF, SPINT1, HIF1A, GATA2, ELL3, GLI2, SMO, NR2E1, CX3CR1, VEGFC, TGFB1, ILK, DRD2, CDH2, FOXO1, LYN, APPL2, ZNF335, GPR37L1, LHX2, CTNNA1, LRP2, RHOA, RAPGEF1, KCTD11, GLI1

Column: 41598_2021_90737_MOESM2_ESM.xlsx-Supplementary_Table_4-Unnamed_47
Caption: As APLP**1**  Supplementary Information 2
Genes (10): JUP, CYP1B1, CTNNA1, KIFC3, SERPINB8, THBS4, PLEKHA7, ITGB5, VCL, KIT

Column: 41598_2021_90737_MOESM2_ESM.xlsx-Supplementary_Table_4-Unnamed_49
Caption: As APLP**1**  Supplementary Information 2
Genes (31): ROBO2, FEZ1, SLIT1, FEZ2, LAMB1, UNC5C, YWHAH, ALS2, APOE, GLI2, NRP1, THY1, GDNF, DPYSL5, TRAPPC4, CYFIP1, ROBO1, NRXN1, AMIGO1, MAPT, NRP2, BAIAP2, CDK5, SLIT2, SEMA3B, S100B, KLK8, CNTN4, PAX2, NTNG2, NTNG1

Column: 41598_2021_90737_MOESM2_ESM.xlsx-Supplementary_Table_5-Unnamed_1
Caption: As APLP**1**  Supplementary Information 2
Genes (178): VTN, RAPGEF1, TNXB, MYL5, PPP1CA, MAPK9, COL6A2, COMP, TESK2, ITGA2B, ILK, GSK3B, PDGFRB, TNN, ARHGAP35, SRC, PAK2, SOS1, EGFR, ITGA3, CRK, LAMB1, MYL11, ACTN4, PIK3CD, JUN, LAMA2, KDR, PTEN, CAV2, ITGB8, ITGA1, PPP1CC, PIK3CA, PXN, VCL, PRKCG, ERBB2, SPP1, VEGFB, FN1, FLT1, PPP1CB, COL1A1, PPP1R12A, VEGFC, MAPK3, ITGA6, MYLK, PAK1, BIRC3, PIK3R3, RAC3, AKT2, PAK4, LAMC2, PTK2, PRKCA, LAMB3, LAMA3, EGF, SHC4, PIK3R1, MAPK1, RASGRF1, PIP5K1C, ITGA4, TNK2, COL4A2, CAV1, FYN, ITGA9, MYL7, TNR, RAC1, BAD, IBSP, XIAP, IGF1, TLN2, COL5A3, PDGFD, LAMC1, MYLK3, MYLK2, SHC1, ZYX, RHOA, BCL2, ROCK1, PDGFB, FLNC, MYLK4, LAMA5, DOCK1, PARVB, FGR, RAF1, SRMS, VASP, ACTG1, PDGFRA, TLN1, COL2A1, CAPN2, PDGFC, MYL2, IGF1R, FLNB, MAPK8, GRB2, VAV3, CHAD, SHC3, CRKL, CCND2, THBS4, AKT1, TNK1, THBS2, VAV2, LAMB2, BRAF, ITGA5, TXK, THBS1, AKT3, ITGA11, COL4A4, ITGB7, APLP1, PDGFA, RAC2, PAK3, LAMA1, ACTB, ARHGAP5, ROCK2, THBS3, PRKCB, RELN, MAP2K1, ITGB6, CCND1, ITGB5, COL4A1, ITGA8, CAV3, PPP1R12B, HCK, MAPK10, ITGA10, PGF, COL1A2, VEGFA, MYL10, ITGB4, STYK1, COL4A6, ACTN1, HGF, ITGA7, BLK, VWF, FLNA, COL5A2, HRAS, PAK6, RAP1A, CCND3, DIAPH1, MYL12A, ITGB1, TNC, MYL12B, ITGA2, ITGB3, LAMC3

Column: 41598_2021_90737_MOESM2_ESM.xlsx-Supplementary_Table_5-Unnamed_3
Caption: As APLP**1**  Supplementary Information 2
Genes (104): SH3BP1, CGN, CGNL1, PARD3, PRKCI, CLDN1, EPHA2, CCND1, EPCAM, CLDN19, ARHGAP17, POPDC1, SAPCD2, PARD6B, FRMD4A, CLDN5, MAGI2, CLDN2, CLDN4, TBCD, UBN1, CLDN16, SYMPK, CLDN15, MICALL2, CRB3, FRMD4B, IGSF5, CLDN20, NPHP4, ASH1L, APC, LIN7A, AMOT, CYTH3, TGFBR1, PARD6A, TRAF4, RIGI, CLDN24, CLDN11, MAGI3, PARD6G, MAGI1, MXRA8, CLDN6, CYTH1, YBX3, RAP2B, MARVELD2, CCDC85C, CLDN3, ANK3, PARD3B, NPHP1, CXADR, F11R, CLDN7, AMOTL1, NHS, ARHGEF2, CLDN22, SHROOM2, CLDN25, LSR, AMOTL2, SYNPO, CLDN12, RPGRIP1L, TJAP1, SIPA1L3, CLDN9, CLMP, ESAM, CLDN18, WNK4, EPPK1, GJA1, OCLN, CLDN8, MPP7, EPB41L4B, FRMPD2, CDH5, MTDH, TJP1, FZD5, RAPGEF2, ILDR1, PLXDC1, TJP2, USP53, ACTB, VASP, CDK4, DLG1, CLDN17, STRN, PRKCZ, CLDN23, LIN7B, POF1B, VAPA, CLDN10

Column: 41598_2021_90737_MOESM2_ESM.xlsx-Supplementary_Table_5-Unnamed_5
Caption: As APLP**1**  Supplementary Information 2
Genes (11): HIPK1, RAMP2, ZNF703, ACTB, PIP5K1C, DLG5, APP, SMAD7, TBCD, PAK2, VCL

Column: 41598_2021_90737_MOESM2_ESM.xlsx-Supplementary_Table_5-Unnamed_7
Caption: As APLP**1**  Supplementary Information 2
Genes (303): DNM2, MERTK, TNN, USH2A, ITGA3, CSPG5, EMP2, HRG, ITGA10, NDNF, FERMT3, ITGA6, TYRO3, LGALS1, HSD17B12, CLASP1, P4HB, MYO1G, GSK3B, FERMT2, PKD1, EDIL3, ATP1B2, RHOD, SORBS1, VEGFA, NTNG1, ITGB3, ANGPT1, EPB41L5, LAMA5, SLK, THSD1, ITGB5, BCR, AXL, EFNA5, ITGB2, LAMB2, CASS4, SGCE, BST1, PPFIA1, LRP1, MAP4K4, TEK, APOD, CDK5, RAC2, KIF14, KDR, TIAM1, SRGAP2, SKAP1, HAS2, RRAS, ITGA1, ATRN, COL3A1, DAG1, MYF5, NTN4, ACTN2, NID2, PTK2B, AGR2, PTPRO, SRCIN1, DISC1, JAK2, RASA1, MADCAM1, CX3CL1, TRIOBP, ARHGAP6, C1QBP, DMTN, LPXN, FBLN5, RHOA, NEDD9, EFNA1, EPHB3, EMILIN1, PTPRK, ITGB1, FGA, COL13A1, SNED1, VWC2, CRKL, PHLDB2, HOXD3, LYVE1, DOCK5, EDA, DOCK1, PRKCE, SPOCK2, BCL6, SEMA3E, ABL1, HOXA7, CCL25, CD44, LIMCH1, ITGA5, SORBS3, ITGB6, RCC2, BCL2, AJAP1, VTN, POSTN, LIMS2, PARVB, ACTN1, DLC1, FAT2, ACTG1, RSU1, TMEFF2, TIMM10B, PTEN, LYPD3, EGFL6, ITGB4, SMAD6, UNC13D, CSF1, COL17A1, PXN, FGB, FOXF1, STRC, JUP, FBLN1, ROCK1, SMAD3, LAMB3, PPM1F, MINK1, AKIP1, ONECUT2, ITGAL, VCAM1, S100A10, WNT4, MYOC, PTPRJ, WHAMM, CD3E, FUT1, ECM2, MEGF9, PTK2, GAS6, CIB1, PLG, PRKX, WDPCP, PKHD1, ITGA7, NPY2R, DUSP22, ADAMTS9, SRC, OTOA, ADAMTS13, RAC1, ACVRL1, CD36, CDK6, ID1, SPOCK1, FER, VIT, ROCK2, AP1AR, WNT1, ATRNL1, ANTXR1, STK4, CCR7, COL5A3, DDR1, PIK3R1, CCDC80, EPHA1, BCL2L11, TSC1, CORO2B, THBS3, TACSTD2, BCAS3, EPHA3, GCNT2, PDGFB, SRF, IQGAP1, FERMT1, RADIL, PRKCZ, TRPM7, LAMC3, ARL2, SIGLEC1, NID1, ITGB7, ITGA2, PLAU, ILK, ITGB1BP1, TAOK2, POPDC1, THBS1, CCL28, MSLN, COL1A1, TRIP6, VCL, ITGA8, CAMSAP3, MMP12, APOA1, MYADM, TESK1, SPRY4, EPHB1, LIMS1, FREM1, FBLN2, ANGPT2, LAMB1, NPNT, CALR, AJUBA, ITGA2B, CLASP2, NRP1, CRK, TESK2, ACER2, GREM1, FGG, CDH13, RELL2, CORO1A, SDC4, FAM107A, CD96, PTN, COL16A1, CDKN2A, RAC3, DMP1, MMP14, FN1, EFEMP2, PIP5K1A, NF2, FLNA, FZD4, TECTA, ITGA11, JAG1, ITGA4, TBCD, FZD7, PPARD, ARHGEF7, PEAK1, DUSP3, RREB1, PTPRA, ALOX15, ADAMTS12, NOTCH1, UTRN, ZYX, DAPK3, SFRP1, CD34, VAMP3, GPM6B, NF1, GBP1, NTNG2, ADAM9, LDB1, VWF, LAMC1, ACTN4, PREX1, HPSE, PLEKHA2, TTYH1, LYPD5, OLFM4, EGFLAM, MICALL2, THY1, MKLN1

Column: 41598_2021_90737_MOESM2_ESM.xlsx-Supplementary_Table_5-Unnamed_9
Caption: As APLP**1**  Supplementary Information 2
Genes (35): NLGN1, CDHR3, CDH5, DCHS1, PCDHB14, CDH16, DSG1, PCDHB2, PCDH12, CDH2, CDH8, SELL, CDH11, CDH6, PCDHB4, CDH10, CDH24, ARVCF, PCDHB3, CDH13, CDH9, ATP2C1, PCDHB5, PCDHB16, PCDHB6, SELP, CDH17, FXYD5, CDH23, KIFAP3, CDH18, AJUBA, CDH20, CDH12, CDH7

Column: 41598_2021_90737_MOESM2_ESM.xlsx-Supplementary_Table_5-Unnamed_11; 41598_2021_90737_MOESM2_ESM.xlsx-Supplementary_Table_5-Unnamed_26
Caption: As APLP**1**  Supplementary Information 2
Genes (23): WNT3A, CDHR2, BMP6, PPM1F, NOTCH1, SERPINF2, EPCAM, VEGFA, FOXA2, PLEKHA7, CTNND1, RGCC, DENND6A, MAD2L2, TJP1, CDH5, PLG, FER, FLOT1, CDH2, NOTCH4, MMP24, PTPRU

Column: 41598_2021_90737_MOESM2_ESM.xlsx-Supplementary_Table_5-Unnamed_13; 41598_2021_90737_MOESM2_ESM.xlsx-Supplementary_Table_5-Unnamed_28
Caption: As APLP**1**  Supplementary Information 2
Genes (16): DPP4, WNK1, ADA, PIEZO1, CD3E, CXCL13, SWAP70, SKAP1, CCL5, ITGA4, ITGB1, ADAM9, NPNT, ITGA5, FERMT3, PODXL

Column: 41598_2021_90737_MOESM2_ESM.xlsx-Supplementary_Table_5-Unnamed_16
Caption: As APLP**1**  Supplementary Information 2
Genes (179): MYLK3, CRK, PAK6, VEGFC, COL2A1, TXK, VCL, ARHGAP5, AKT2, ITGB5, IGF1, RAC2, ARHGAP35, PIK3R3, RAP1A, VEGFB, LAMC3, MYL7, COL4A6, ITGA9, XIAP, ITGA2B, MAPK1, ITGA3, PARVB, CAV3, PDGFRB, ITGB6, TNK2, LAMB2, TESK2, PDGFRA, AKT3, ACTG1, FYN, MYL2, MAPK9, CRKL, COL4A2, MYL11, LAMC2, FLNC, SRC, MYLK, PIP5K1C, DOCK1, MAPK10, DIAPH1, THBS4, RHOA, PDGFC, KDR, IBSP, RAC1, PGF, PPP1CB, ITGB3, CCND2, APP, PPP1CC, MYLK4, COL5A2, PDGFD, SHC1, PRKCG, THBS1, COL4A1, MAPK3, RELN, ITGA8, GSK3B, BCL2, RASGRF1, CCND3, RAC3, PAK4, TLN2, IGF1R, EGFR, TNC, TLN1, ROCK1, MYLK2, PIK3R1, PTEN, VAV2, MAPK8, LAMB3, ITGB7, ITGB1, COL1A1, SRMS, TNN, ACTN1, HGF, COL4A4, COL1A2, COMP, ZYX, ILK, BIRC3, JUN, PRKCB, BLK, ROCK2, MYL5, PPP1R12A, PAK2, VTN, PIK3CD, LAMA3, ITGA11, FN1, PAK1, BRAF, PPP1CA, THBS2, PIK3CA, BAD, LAMA5, MYL10, CAV1, VASP, ITGB4, CAPN2, COL6A2, TNXB, FLNA, HRAS, VWF, LAMC1, ACTN4, LAMA1, MYL12B, ITGA1, AKT1, SHC3, FLNB, SPP1, ITGA4, VEGFA, ITGA2, MET, STYK1, PPP1R12B, HCK, ITGA5, SHC4, CHAD, ITGA7, PAK3, PDGFA, EGF, THBS3, TNK1, PDGFB, CCND1, MAP2K1, ITGB8, LAMB1, VAV3, COL5A3, FGR, GRB2, RAPGEF1, ACTB, ERBB2, PXN, PRKCA, LAMA2, CAV2, SOS1, TNR, PTK2, MYL12A, FLT1, ITGA10, RAF1, ITGA6

Column: 41598_2021_90737_MOESM2_ESM.xlsx-Supplementary_Table_5-Unnamed_18
Caption: As APLP**1**  Supplementary Information 2
Genes (105): TJAP1, EPHA2, CLDN1, SHROOM2, UBN1, FRMD4B, ARHGAP17, AMOTL2, CCND1, CLDN22, DLG1, NHS, CLDN17, TRAF4, FZD5, ARHGEF2, ACTB, PRKCI, TBCD, ILDR1, CLDN19, CDH5, FRMPD2, FRMD4A, STRN, CLDN18, CYTH1, PRKCZ, MAGI2, PARD6G, CLDN11, ANK3, POF1B, VAPA, F11R, CLDN24, YBX3, CLDN8, SAPCD2, AMOT, CLDN3, CLDN4, PARD3B, TGFBR1, CGNL1, RIGI, LIN7B, CLDN9, EPPK1, RPGRIP1L, WNK3, CLMP, TJP2, MTDH, APC, MICALL2, CLDN2, CLDN10, OCLN, SH3BP1, MPP7, MAGI1, PARD6A, IGSF5, CLDN25, VASP, CXADR, EPCAM, CLDN12, SYNPO, PLXDC1, RAPGEF2, ESAM, WNK4, PARD6B, NPHP4, CLDN23, CRB3, MXRA8, LSR, USP53, CCDC85C, AMOTL1, PARD3, SYMPK, RAP2B, TJP1, CLDN20, CDK4, CLDN15, CYTH3, NPHP1, POPDC1, MAGI3, GJA1, CLDN5, ASH1L, MARVELD2, SIPA1L3, CLDN7, CGN, CLDN16, LIN7A, EPB41L4B, CLDN6

Column: 41598_2021_90737_MOESM2_ESM.xlsx-Supplementary_Table_5-Unnamed_20
Caption: As APLP**1**  Supplementary Information 2
Genes (10): TBCD, ZNF703, PIP5K1C, HIPK1, RAMP2, VCL, SMAD7, ACTB, DLG5, PAK2

Column: 41598_2021_90737_MOESM2_ESM.xlsx-Supplementary_Table_5-Unnamed_22
Caption: As APLP**1**  Supplementary Information 2
Genes (308): TIMM10B, DLC1, TRPM7, DISC1, VIT, SORBS3, MMP14, PEAK1, ROCK2, JUP, LAMC3, MERTK, P4HB, SRGAP2, LIMS2, ATRN, CD96, SIGLEC1, VCAM1, EPHA3, VWF, GCNT2, WNT4, MMP12, COL1A1, CASS4, FUT1, MICALL2, THY1, RAC2, IQGAP1, ROCK1, AJUBA, DNM2, CX3CL1, AKIP1, LRP1, FOXF1, CDK6, COL16A1, ITGB5, CCR7, RIN2, DMP1, LAMB1, NTN4, PTPRA, PTK2B, CORO2B, LDB1, ARHGAP6, PREX1, ITGAL, CIB1, MSLN, FERMT1, STK4, FBLN5, GPM6B, LIMCH1, RAC3, EPHB1, UNC13D, COL3A1, SORBS1, ITGB3, AJAP1, USH2A, RHOA, ITGA5, KDR, CD44, SPOCK2, GAS6, ATP1B2, TACSTD2, ANTXR1, LAMA5, CDKN2A, SGCE, LAMB3, ACTN2, FAT2, AGR2, ACTN4, NEDD9, FN1, ITGA7, PTK2, NF2, ACTN1, ACVRL1, THSD1, HSD17B12, ITGB1BP1, LAMB4, PLAU, ITGA4, ABL1, PDGFB, APOD, NID2, TIAM1, TESK2, NID1, BCAS3, CD3E, ECM2, ATRNL1, LYPD5, PTPRJ, FERMT2, RADIL, SLK, ITGA6, DEFB118, DOCK1, TTYH1, UTRN, HRG, TBCD, NRP1, DDR1, RELL2, CLASP2, VTN, GBP1, PKD1, POSTN, CDH13, RHOD, GREM1, EGFLAM, TYRO3, NF1, CSF1, PARVB, CLASP1, MADCAM1, HAS2, ILK, TRIP6, COL17A1, PPFIA1, KIF14, OTOA, TSC1, DOCK5, EDIL3, RREB1, CRK, AXL, MINK1, PPM1F, LAMC1, RSU1, NTNG2, MYOC, EMP2, DUSP3, HPSE, STRC, CCL25, RRAS, TMEFF2, WDPCP, FGA, SRC, ATXN3, MAP4K4, ANGPT1, SFRP1, CD34, FBLN2, ID1, CSPG5, MYO1G, ITGB7, EPHB3, PPARD, ACTG1, ANGPT2, AP1AR, DAG1, ZYX, EPHA1, C1QBP, ITGA8, SPOCK1, RAC1, BCL2, NTNG1, DMTN, ITGB6, PTEN, FERMT3, NDNF, SRCIN1, PHLDB2, PIP5K1A, THBS1, MEGF9, FLNA, LYPD3, BCL2L11, LGALS1, CDK5, PKHD1, NPY2R, MYF5, FREM1, RCC2, LPXN, ADAM9, EPB41L5, PRKX, JAK2, FZD4, HOXD3, SEMA3E, ITGA1, SRF, RASA1, S100A10, VWC2, VCL, GSK3B, ITGB4, CCL28, ADAMTS9, ITGA11, FBLN1, APOA1, LAMB2, ITGB1, BCR, SMAD3, MYADM, EFNA1, ITGA10, TESK1, FER, SKAP1, EDA, ALOX15, HOXA7, EFNA5, ADAMTS13, SPRY4, PLG, EGFL6, PIK3R1, VAMP3, WHAMM, ARL2, ARHGEF7, PTPRK, CAMSAP3, ITGB2, TRIOBP, ITGA2, SMAD6, ACER2, BST1, FAM107A, PRKCZ, FGB, CALR, NOTCH1, PTPRO, JAG1, TNN, DUSP22, WNT1, POPDC1, FGG, FZD7, PXN, OLFM4, TECTA, LIMS1, DAPK3, CRKL, TAOK2, COL13A1, TEK, SDC4, PTN, EMILIN1, ADAMTS12, PRKCE, BCL6, CORO1A, CCDC80, MKLN1, ITGA2B, ITGA3, PLEKHA2, COL5A3, SNED1, NPNT, VEGFA, CD36, PDPN, LYVE1, THBS3, EFEMP2, ONECUT2

Column: 41598_2021_90737_MOESM2_ESM.xlsx-Supplementary_Table_5-Unnamed_24
Caption: As APLP**1**  Supplementary Information 2
Genes (36): CDH18, CDH24, DSG1, CDH2, CDH17, PCDHB4, ARVCF, SELL, CDH23, PCDHB10, CDH6, PCDHB5, CDH13, SELP, CDH10, CDH20, PCDHB3, CDH7, PCDHB2, CDH8, PCDHB14, NLGN1, CDH12, CDHR3, ATP2C1, FXYD5, PCDHB16, CDH16, DCHS1, CDH5, CDH11, PCDHB6, AJUBA, PCDH12, KIFAP3, CDH9

Column: 41598_2021_90737_MOESM2_ESM.xlsx-Supplementary_Table_5-Unnamed_31
Caption: As APLP**1**  Supplementary Information 2
Genes (126): SHC1, ITGB5, COL4A4, COL2A1, ACTN1, ERBB2, COL4A2, SHC4, PIK3R1, MAPK10, ARHGAP5, ITGB6, LAMA3, PRKCB, LAMB2, SRC, MAPK3, VASP, GSK3B, TXK, TNN, ITGB1, ITGA2B, MYLK, ITGA7, CAV3, VWF, PTEN, MAP2K1, PAK1, TNK1, PDGFRA, COL6A2, ITGA9, SRMS, FLNA, BAD, TNK2, VEGFC, BLK, ROCK2, THBS3, VCL, PRKCG, ITGA10, RAP1A, AKT1, PGF, KDR, LAMB1, DOCK1, PIK3CA, RASGRF1, THBS4, CRKL, IGF1, VEGFB, ITGA1, GRB2, ITGA6, ACTB, FGR, APLP2, SHC3, FYN, MYL12A, ACTN4, EGF, FLT1, COL1A2, MAPK9, BRAF, CAPN2, CRK, HCK, MYLK4, ITGA2, RAF1, PAK3, ITGA4, LAMA1, RELN, RAC1, MYL12B, MYL2, TNR, PPP1CC, COL5A2, TESK2, ITGA5, MYLK2, SOS1, AKT2, MAPK1, PPP1R12B, RAPGEF1, ITGA8, EGFR, CHAD, COL1A1, AKT3, TLN2, ROCK1, ITGA3, LAMC3, RHOA, ITGB8, FLNB, FN1, LAMA2, MAPK8, DIAPH1, PIP5K1C, MYL11, PTK2, VAV3, ITGA11, PIK3R3, PDGFRB, PDGFB, MYLK3, COL5A3, ILK, PDGFA, COL4A1, PAK6

Column: 41598_2021_90737_MOESM2_ESM.xlsx-Supplementary_Table_5-Unnamed_33
Caption: As APLP**1**  Supplementary Information 2
Genes (65): TJAP1, TJP1, VASP, EPB41L4B, LSR, GJA1, MPP7, TGFBR1, ACTB, EPPK1, ARHGAP17, CLDN22, CYTH1, TRAF4, NPHP1, RAPGEF2, SIPA1L3, CLDN1, CGNL1, VAPA, FRMD4B, PRKCI, IGSF5, NPHP4, CLDN25, FRMD4A, CYTH3, CLDN20, SH3BP1, AMOTL2, PLXDC1, F11R, RPGRIP1L, CCDC85C, CLDN24, CLDN15, CLDN6, AMOT, ESAM, DLG1, CDH5, EPHA2, ARHGEF2, CGN, CLDN12, UBN1, AMOTL1, TJP2, MAGI1, PRKCZ, PARD6G, ILDR1, CDK4, USP53, CLDN7, CLDN19, TBCD, APC, PARD3B, EPCAM, MTDH, POF1B, MAGI3, CLDN4, WNK4

Column: 41598_2021_90737_MOESM2_ESM.xlsx-Supplementary_Table_5-Unnamed_35
Caption: As APLP**1**  Supplementary Information 2
Genes (6): HIPK1, VCL, PIP5K1C, TBCD, ACTB, DLG5

Column: 41598_2021_90737_MOESM2_ESM.xlsx-Supplementary_Table_5-Unnamed_37
Caption: As APLP**1**  Supplementary Information 2
Genes (207): RCC2, SPOCK1, ITGB2, ITGA2B, CLASP1, TNN, LAMB1, BCR, TTYH1, NOTCH1, ITGA5, FERMT2, MYADM, ROCK2, DAPK3, HPSE, VIT, PTK2B, HAS2, EGFLAM, MAP4K4, CCDC80, CLASP2, UNC13D, LAMB2, TEK, DLC1, VAMP3, ITGB1BP1, MYF5, LIMCH1, NRP1, ILK, SMAD3, DOCK5, ITGA2, ARL2, P4HB, COL16A1, SIGLEC1, RAC1, PRKCZ, CALR, MERTK, EFNA5, ID1, TYRO3, PDGFB, FAT2, LIMS1, RHOA, WHAMM, VCL, LDB1, JAG1, BCAS3, PREX1, ITGA8, DMP1, SDC4, ONECUT2, RADIL, ACTN1, DISC1, ITGA10, PTEN, HOXD3, TSC1, EMP2, NID1, DDR1, NTNG2, FGA, POSTN, PRKCE, ACTN4, SORBS1, ADAMTS13, COL17A1, TESK2, ATP1B2, LGALS1, ITGB1, PKHD1, COL13A1, ADAMTS9, UTRN, TIAM1, AXL, ITGB6, ITGA7, ITGAL, RELL2, MINK1, CORO1A, LPXN, BCL2L11, RHOD, DUSP3, PPFIA1, GSK3B, IQGAP1, PPARD, VWF, PEAK1, TECTA, WNT1, WNT4, CRK, ANGPT2, ADAM9, EMILIN1, DNM2, MYOC, SEMA3E, CD3E, LIMS2, COL1A1, SPRY4, APOD, SRC, EFEMP2, DAG1, SLK, CDK5, ANTXR1, EPB41L5, ACER2, CASS4, DOCK1, TRPM7, EPHA3, COL3A1, FUT1, VCAM1, EDIL3, PTPRA, PTK2, EDA, PLEKHA2, RSU1, LYVE1, FREM1, PPM1F, CIB1, DMTN, ABL1, ITGA3, CORO2B, SPOCK2, THBS3, ITGA4, FBLN5, JAK2, NTNG1, PTN, THSD1, FERMT1, AKIP1, FER, THY1, CDK6, FN1, SMAD6, DUSP22, AGR2, FBLN1, SORBS3, LAMC3, SNED1, TBCD, STK4, ITGA6, CD34, TIMM10B, PHLDB2, TMEFF2, JUP, FZD4, NF2, FBLN2, NEDD9, ITGB5, ACVRL1, CCR7, FLNA, KDR, ITGA1, ITGA11, FGG, EPHA1, CRKL, SRGAP2, RREB1, PLG, ROCK1, NDNF, EPHB1, MMP12, ANGPT1, SKAP1, PIK3R1, S100A10, COL5A3, HSD17B12, CD96, CDKN2A

Column: 41598_2021_90737_MOESM2_ESM.xlsx-Supplementary_Table_5-Unnamed_39
Caption: As APLP**1**  Supplementary Information 2
Genes (22): CDH6, ATP2C1, DCHS1, CDH12, CDH23, DSG1, PCDHB6, CDH8, CDH24, SELL, CDH17, CDH10, CDH18, CDH16, PCDHB16, CDH5, CDH11, CDH2, ARVCF, PCDH12, CDH20, PCDHB4

Column: 41598_2021_90737_MOESM2_ESM.xlsx-Supplementary_Table_5-Unnamed_41
Caption: As APLP**1**  Supplementary Information 2
Genes (16): CDH2, PLEKHA7, DENND6A, PTPRU, NOTCH4, TJP1, EPCAM, PLG, SERPINF2, FER, WNT3A, NOTCH1, CTNND1, PPM1F, MAD2L2, CDH5

Column: 41598_2021_90737_MOESM2_ESM.xlsx-Supplementary_Table_5-Unnamed_43
Caption: As APLP**1**  Supplementary Information 2
Genes (11): ADAM9, CXCL13, ADA, SWAP70, CCL5, CD3E, DPP4, SKAP1, ITGA4, ITGA5, ITGB1
